Gene lists read by software from the paper's tables and supplementary files (Rummagene). Names were converted to human gene symbols, whatever the organism studied; row order is not kept.

Genes (6): HNF1A IL6R APOE LEPR CRP GCKR
Column: v1.xml-Table_2-Nearby_Gene

Genes (7): OCA2 IL6R GCKR HNF1A LEPR CRP APOE
Column: v1.xml-Table_4-Gene

Paper: PMC3193904
